Gene lists read by software from the paper's tables and supplementary files (Rummagene). Names were converted to human gene symbols, whatever the organism studied; row order is not kept.

Genes (390): KCNK5, MRAP2, MEIS3, C11orf24, TAS2R3, EPHA10, TMEM121, SPAG1, CPAP, CMTM1, DCUN1D4, NDUFAF6, ZC3H7B, PHKG2, RXFP3, OXSM, NEK4, GNA15, UBR1, POFUT3, JUN, ALDH7A1, MRPL12, HS6ST3, ARF1, HUS1, ZNF565, MINDY1, GARNL3, PSMA2, ANAPC4, PPP2R2A, MAP2K4, MCUR1, UBE3A, CMTR1, OSBPL3, SCGB3A1, ABRA, PLA2G4E, SSBP2, BEND5, EIF1, MAGI3, CSNK1A1, NRBF2, DYNLRB1, RPL10A, DOC2A, BTK, VAMP4, LASP1, RPLP2, RAB20, SCCPDH, FEN1, CAPN15, APPL2, ITGB1, ZNF417, LHX2, PAQR6, CYP2B6, BLNK, DGKE, IER5, MYO9B, CHRNB1, RING1, ZNF804A, STK25, TAS2R4, EIF3J, SYK, HHEX, CAV1, TARS1, PCDHAC1, SLC12A2, C3, CRY1, BORCS6, GJB6, PLOD2, HTR1E, GPHRA, PANX1, ASGR2, FGF10, PCBP4, DHX40, EIF3D, RTL9, RAB3IP, TPSAB1, CENPU, CEBPD, SERTAD4, NDUFAB1, RYR2, S100A12, ZNF556, ERP29, DAPK2, CPNE7, LRR1, AQP11, LRRC47, FAM216A, HECA, SEPHS2, CA11, PTPRO, CREBBP, CRADD, UBFD1, UNC13B, TSPAN31, EMX1, SSH3, SRSF1, CCND1, DEPDC1B, IRX5, ATP1B1, NFE2L3, CENPH, CACNA2D1, HOXA7, ERLIN1, TMEM71, CNRIP1, GNB4, HACE1, VAT1, SIRT3, SLC2A10, EXOSC10, CD300C, ZNF703, TAF12, TRPS1, ADAMTSL2, MAX, DNAJC5G, CCDC71, NR0B2, KRIT1, F10, CCT6B, THEMIS2, STIL, TSPYL5, USP29, GSTK1, UAP1, P3H4, GLO1, MYBPC2, GRWD1, H3C11, GPER1, APTX, NELFB, TLR9, CLPX, MYOZ1, PAFAH1B1, VPS28, ITCH, ARRDC2, SNTA1, CHRNA10, MYH10, EPHA3, IMPG1, C19orf12, RCL1, COL10A1, ACTR1A, ZNF219, GNG3, PPEF1, ZZZ3, DSP, EPS8, FBXO15, SPINT2, LAMB3, ZNF639, MTMR6, PIGO, ZIM2, RB1CC1, DAPK1, MRPL37, FCRL5, RHOBTB2, MARK2, TRIM21, CDKN2B, PAX6, CD19, PIGU, SLC7A10, SEC24C, INSRR, GPR37, SAPCD2, TC2N, ZNF512, GSK3B, XRN2, AP1M1, BMP8A, PSMC4, CNOT3, DOK5, TNFRSF21, IKBKB, KIAA1191, FLOT1, FGF12, AOPEP, ACADS, FHIT, PHYHIPL, PPP5C, KTI12, SEMA3C, GTF2A1, UBE2I, ASIC5, MYRIP, CCNB2, MAS1, JAZF1, RCOR1, UTF1, ANGEL2, GATAD1, ACSL1, SPAG9, STXBP1, THEM4, CDH8, DALRD3, TPPP3, HEBP2, PRCC, ZNF576, RUNX3, DHRS7, WIPI2, ENKD1, SGTA, ZNF414, CLIP3, SHH, WNT10B, DEGS2, LPIN2, GP9, RASEF, POLR2E, HOXD1, NDST3, PLCB2, LRCH3, DEFA3, ATG9A, GLB1, RALGPS1, ZNF696, RNF138, SEMA3A, SEMA7A, BHLHA15, PRKCB, IL12RB2, DCTN4, PGBD1, DYNLL1, CSTA, MAP2K5, NT5C3B, SLC25A25, CCDC28B, DCTN2, ARIH1, CHMP2B, COX17, GYS1, VOPP1, RASGRP1, CYP2E1, KCNJ15, KBTBD3, BTG4, PHOSPHO1, SMAD1, GRIA2, DNAJC18, GPI, TRAF4, SMAD2, BRCA1, SLC33A2, BRF1, ZFP82, MAP3K9, EOMES, EFCC1, CBFA2T3, CALCOCO1, CTTNBP2, UBL3, MAN1B1, EZH2, CCDC42, IMPACT, ARFIP1, TSSK4, SLC67A1, CYP2R1, FAM53B, KRT12, SH3GL3, CD8A, MDM2, ITM2B, CPNE8, SMOC2, MKNK2, FAM217A, ELL3, ULK2, ICOS, CSH2, KMT5C, KLHL9, MSH4, NUTF2, TRH, POP5, TREX1, MRPS26, COX10, SCMH1, TACR1, ZNF398, PEX3, ZBTB5, MIDEAS, EFEMP1, VPS26A, FBH1, CAMKMT, CCDC9, CFL1, GFI1, APEX1, SFXN4, TSPAN18, CSTPP1, PRNP, PCCA, ART5, TMSB10, CCDC57, POLG2, ZNF84, PCYT2, SYPL1, PRDX1, FANCF, FOXN3, ZSCAN25, CHGB, SANBR, DAPK3, DPYSL3, GIPC1, YAE1, TP73, UBE2D3, CLTRN, XRCC5, RCN2, NOMO2
Column: 1755-8794-3-33-S2.XLS-Sheet1-Symbol
Caption: sex, but also with experimental factors including chip, cohort and bisulphite conversion efficiency (Figures **2**)  Additional file 2Supplementary Table S1. List of CpGs with q value < 0.15. Column headings are IlmnID = Illumina CpG ID, Gene_ID = Entrez Gene ID, Symbol = Gene Symbol, coef = coefficient, exp(coef) = exponential of coefficient, se(coef) = standard error of coefficient, z = z score, Pr(> |z|) = probability greater than absolute z score, q value  Click here for file

Genes (18): CCNB2, SLC33A2, RUNX3, SFXN4, ZBTB5, ZNF639, NELFB, VPS26A, NRBF2, MAP3K9, DAPK3, UNC13B, TRPS1, DOC2A, KTI12, DCUN1D4, H3C11, PIGU
Column: 1755-8794-3-33.nxml--Gene
Caption: sex, but also with experimental factors including chip, cohort and bisulphite conversion efficiency (Figures **2**)  Methylation AssociationsNRBF2PIGURUNX3COBRA1MAP3K9MFSD3HIST1H3IDAPK3KTI12UNC13BZBTB5TRPS1DCUN1D4SFXN4PPAPR3CCNB2DOC2AZNF639VPS26

Paper: PMC2924253
